Paper: PMC6003669
Gene lists read by software from the paper's tables and supplementary files (Rummagene). Names were converted to human gene symbols, whatever the organism studied; row order is not kept.

Column: NIHMS972486-supplement-2.xlsx-Chip2-Unnamed_1
Caption: (nine time points, from undifferentiated stem cells until day 49 of induction) (Figure 1A; **Table S5**)
Genes (49): ACTB ARC BCL11B BTG2 CAMK2A DCX DISC1 DLG4 EOMES ERBB4 ETV1 GAD1 GAPDH GFAP GPHN GRIA1 GRIA2 GRIA3 GRIA4 GRIK1 GRIK2 GRIK3 GRIN1 HTR3A ITGAM MAPT MBP NCAM1 NECTIN3 NEUROG2 NR2F1 NR4A2 NRG1 NTNG1 PCP4 POU3F2 POU3F3 PPP1R1B PVALB RBFOX3 RPS18 SLC17A6 SLC17A7 SLC17A8 SLC1A3 SLC32A1 SST SYN1 SYT9
